Paper: PMC10793537
Gene lists read by software from the paper's tables and supplementary files (Rummagene). Names were converted to human gene symbols, whatever the organism studied; row order is not kept.

Column: nihpp-2023.12.23.23300491v1.nxml-Table_1-Genes
Genes (32): PDK1, PIK3R1, CGA, CSK, ADCY9, DEFB136, TRIM27, MAPT, IKZF1, PPARG, SH2B3, ITGB3, IRF6, NFATC1, ITGB8, CCL28, IP6K2, CRHR1, ATM, SPI1, SKAP1, CCL11, IRF1, LAT, RASA2, GABBR1, TERT, ADCY3, TCF7L2, IFITM2, NR3C1, HELZ2

Column: nihpp-2023.12.23.23300491v1.nxml-Table_2-Unnamed_1; media-1.xlsx-S_Table_12-Unnamed_4
Genes (5): IRF1, SH2B3, IKZF1, SPI1, LAT

Column: media-1.xlsx-S_Table_3-Unnamed_13
Genes (35): NEURL4, MYL2, PIK3R1, CDKAL1, TERT, ZBTB38, AP4B1, ADCY3, OR11A1, OR2B8, TAB2, BTN2A1, SLC22A4, OR5V1, TUBG2, GBA1, RAD51B, SETBP1, ELL, ZSCAN12, CPEB4, KREMEN1, ADO, ZNF365, TET2, AHI1, OR14J1, ZSCAN9, NR3C1, CAVIN1, KANSL1, SIDT2, LRBA, CARMIL1, CSK

Column: media-1.xlsx-S_Table_4-Unnamed_13
Genes (37): ELL, ATXN2, ZNF365, ZBTB38, ADCY3, TERT, CDKAL1, RIT1, CAVIN1, ADO, AP1G1, AHI1, AP4B1, SLC22A4, OR5V1, SETBP1, KREMEN1, TET2, TRIM27, FAM177A1, IRF1, COBL, TAB2, VMP1, JAZF1, CSK, INTS10, ZSCAN9, ATP6V0A1, NSUN4, UQCRH, KANSL1, H2BC5, CCDC63, OR2B8, SIDT2, RAD51B

Column: media-1.xlsx-S_Table_5-Unnamed_13
Genes (19): PIDD1, ATM, CDH13, ELL, TERT, TUBG2, ANKLE1, ADCY9, EBF1, OLFML3, XYLB, ZNF365, CGA, CCL11, IRF6, IP6K2, ADCY3, IFITM2, CFLAR

Column: media-1.xlsx-S_Table_6-Unnamed_13
Genes (14): FOXP1, TCEA2, LEKR1, IKZF1, PLEKHM1, ABO, PHLDA3, TERT, MAPT, KANSL1, GREB1, CHMP4C, SKAP1, GMEB2

Column: media-1.xlsx-S_Table_7-Unnamed_13
Genes (10): CHMP4C, LEKR1, MAPT, PLEKHM1, PHLDA3, ABO, TERT, SCAND3, GMEB2, GPX5

Column: media-1.xlsx-S_Table_8-Unnamed_13
Genes (54): PLEKHH2, ITGB8, RNLS, GABBR1, TERT, NTRK1, SLC17A1, ZSCAN23, ASCL2, RAD51B, SLC2A4RG, RAB29, NOSIP, TIMM23, STXBP1, BCL2L11, TET2, NSUN4, THADA, ARMC2, DCST1, TCF7L2, TPD52, EMSY, HELZ2, JAZF1, MSRA, TTLL6, PHAF1, ZNF462, DEFB136, EBF2, RFX6, ZKSCAN3, SLC39A13, ZBTB9, FBXW12, CPT1C, ITGB3, CKAP5, FAM13A, BSN, OR14J1, CCL28, IKZF2, ZBTB38, PDK1, GLTP, SPI1, HORMAD1, BLTP3A, POM121L2, SESN1, HOXA11

Column: media-1.xlsx-S_Table_9-Unnamed_13
Genes (21): RMI2, HECTD4, TRAF3IP3, TERT, SGF29, C17orf67, NFATC1, ABT1, ICAM3, GNPDA1, CYP19A1, SULT1A1, PPARG, RPH3A, SH2B3, TMEM116, ATXN2, RASA2, GLI3, SLC9A4, DGLUCY

Column: media-1.xlsx-S_Table_10-Supplementary_Table_10_Genes_nearest_to_lead_SNPs_that_were_classified_as_immune-related_genes_by_ImmPort
Genes (16): NFATC1, PIK3R1, CRHR1, CGA, PPARG, NR3C1, LAT, TRIM27, CSK, CCL11, DEFB136, IRF1, CCL28, TCF7L2, MAPT, PDK1
